Source: Rummagene, which extracts columns of genes from supplementary tables. Genes are given as human symbols even where the study used another organism, and not in the table's order.

Genes (10): F10 F12 F7 F3 F9 F8 F11 F5 ATP5PF F2
Column: biomimetics-08-00084.nxml--No; biomimetics-08-00084.nxml--Function
Caption: of the 30 running results of each algorithm. The statistical results are shown in **Table 8**  The results of the Wilcoxon testF150F2F3F4F5F6F7F8F9F10F11F12F13F14F15+−=

Paper: PMC9944837
